Paper: PMC10634095
Gene lists read by software from the paper's tables and supplementary files (Rummagene). Names were converted to human gene symbols, whatever the organism studied; row order is not kept.

Column: 42826_2023_180_MOESM1_ESM.docx-0-
Caption: analyzed the cellular uptake of EV using flow cytometry and epifluorescence microscopy (Additional file **1**)  Additional file 1: Fig. S1. Observation of CD63-GFP-expresing EV cellular uptake by FMC-1807 cell (upper) and LX-2 cell. Fig. S2. Representative results of ex vivo imaging of the lung, liver, kidney, spleen and heart harvested from the mice treated with PBS, FMC-EV, or SK1-KO EV, followed by intrasplenic injection with FMC-1807-RFP. Table S1. EV proteins from FMC-EV and SK1-KO EV
Genes (354): A1BG A2M AASDHPPT ACLY ACO2 ACTA1 ACTG1 ACTN1 ACTN4 ACTR3 ADH5 AFP AHCY AIFM1 AK1 ALB ALDH18A1 ALDOA ANXA2 ANXA5 ARAP1 ARF3 ARHGEF15 ARL8A ARPC2 ATAD3A ATIC ATP1A1 ATP5F1A ATP5F1B ATP5PO BLVRB BPGM CA1 CACYBP CAD CANX CAPN2 CAPNS1 CAPZB CBR3 CCT2 CCT3 CCT5 CCT6A CCT7 CCT8 CD44 CDC37 CDC42 CHCHD3 CLIC1 CLTC CLUH CNN2 COPB1 COPB2 COPG2 CS CSDE1 CSE1L CTSD DARS1 DDB1 DDX17 DDX21 DDX39A DDX5 DENND6A DHX9 DLD DLST DMRTC2 DNAJA1 DNAJC13 DPYSL2 DSTN DYNC1H1 EEA1 EEF1A2 EEF1D EEF1G EEF2 EIF2S1 EIF2S3 EIF3A EIF3E EIF3L EIF4A1 EIF5A ENO1 EPRS1 ERP29 ETFB EZR F2 FASN FCHSD1 FETUB FGG FLNA FLNB FN1 FUS FXR1 GANAB GAPDH GART GCN1 GDI2 GFPT1 GLUD1 GOT2 GRHPR GSN GSS H1-4 H2AZ2 H2BC21 H4C9 HADHB HARS2 HDLBP HK1 HKDC1 HNRNPDL HNRNPH1 HNRNPK HNRNPU HP HRAS HSD17B10 HSP90AA1 HSP90AB1 HSP90B1 HSPA4 HSPA5 HSPA8 HSPA9 HSPB1 HSPD1 HSPH1 HYOU1 IARS1 IARS2 IMMT IPO5 IPO7 IQGAP1 ITGB1 ITIH2 KHSRP KPNB1 KRT10 LARS1 LCP1 LDHA LDHB LGALS1 LMNA LRPPRC MAP2K2 MAP4K4 MATR3 MCM2 MCM5 MCM6 MDH1 MERTK MIF MRPL3 MSH2 MSN MTCH2 MTHFD1 MTREX MYBBP1A MYH9 MYL6 MYO5A MYOF NASP NME1 NONO NPEPPS NPM1 NUCLEOLIN NUDT21 NUP155 NUP93 P4HB PABPC1 PAFAH1B1 PARK7 PARP1 PCBP2 PCMT1 PDIA3 PDIA4 PEPD PFN1 PGK1 PGK2 PHB1 PHB2 PHGDH PKM PLP2 PPFIBP1 PPIA PPIB PPM1F PPM1G PRDX1 PRPF8 PSAT1 PSMA3 PSMA6 PSMB4 PSMC4 PSMD1 PSMD11 PSMD13 PSMD2 PSMD5 PSMD6 PSMD7 PSMD8 PSME2 PSME3 PYCR2 PYGB QARS1 QDPR RAB11A RAB21 RAB5B RAB7A RACK1 RAN RANBP2 RANGAP1 RAP1A RARS1 RBBP4 RDX RECQL RENBP RPL12 RPL13 RPL13A RPL14 RPL15 RPL17 RPL18A RPL22 RPL23A RPL24 RPL27 RPL27A RPL3 RPL34 RPL35 RPL4 RPL5 RPL6 RPL7 RPL7A RPL8 RPLP0 RPS15A RPS16 RPS25 RPS26 RPS3 RPS6 RPS8 RPS9 RPSA RTL5 RUVBL1 SAMHD1 SEC31A SEC61A2 SEPTIN11 SERPINC1 SERPINH1 SET SF3A1 SFPQ SGTA SHMT1 SHMT2 SLC25A10 SMC2 SND1 SNRPB2 SNX3 SPNS1 SRSF2 SRSF6 SSB ST13 STAM2 STAT1 STIP1 STK10 STOM STT3A SUMO2 SUPT16H SURF4 SYNCRIP TAGLN2 TARS1 TCP1 TF THBS1 TKT TLN1 TMCO1 TMEM109 TNPO3 TOMM70 TPI1 TPM3 TPT1 TTLL12 TUBA1A TUBB TUBB4B TUFM UBA1 UBA2 UBC UGDH UQCRC1 UQCRC2 USP5 VARS1 VCL VCP VDAC1 VDAC2 VPS35 WDR1 XPO1 XRCC5 YBX1 YWHAE YWHAG YWHAQ YWHAZ ZNF394
